Paper: PMC11871809
Gene lists read by software from the paper's tables and supplementary files (Rummagene). Names were converted to human gene symbols, whatever the organism studied; row order is not kept.

Column: 40246_2025_Article_732.nxml-Table_1-Nearest_gene
Genes (13): TBX5, PPARGC1A, PLEKHA3, RRH, HAND1, ADAMTS5, TTN, SENP2, FNDC3B, NKX2-5, TBX20, PKD2L2, SCN10A

Column: 40246_2025_732_MOESM2_ESM.xlsx-TWAS-Unnamed_1
Genes (14): ITIH4, SH3PXD2A, FAM13B, ID1, VDAC2, DYNC1I2, TBC1D20, SYNE2, ATP13A3, CHRM2, VGLL2, SCN10A, MOB3C, PRRX1

Column: 40246_2025_732_MOESM2_ESM.xlsx-TWAS-Unnamed_24
Genes (13): VDAC2, TBC1D20, PRRX1, ITIH4, ATP13A3, VGLL2, SCN10A, MOB3C, SYNE2, SH3PXD2A, DYNC1I2, FAM13B, CHRM2
